Source: Rummagene, which extracts columns of genes from supplementary tables. Genes are given as human symbols even where the study used another organism, and not in the table's order.

Genes (6): IL13, IL10, IL5, GAPDH, IL4, IL2
Column: 1743-422X-7-364.nxml--Genes
Caption: Standard curves for the genes encoding IFN-γ, IL-2, IL-**1**  Standard curve data from real-time PCRGAPDHIFN-γIL-2IL-12P40IL-4IL-5IL-13IL-10H strainTs strain

Paper: PMC3004833
